Paper: PMC12621310
Gene lists read by software from the paper's tables and supplementary files (Rummagene). Names were converted to human gene symbols, whatever the organism studied; row order is not kept.

Column: ioaf157.nxml-Table_1-Target
Genes (6): SOX17, POU5F1, CDX2, GATA3, GATA6, SOX2
